Paper: PMC11589783
Source: Rummagene, which extracts columns of genes from supplementary tables. Genes are given as human symbols even where the study used another organism, and not in the table's order.

Column: 41598_2024_80881_MOESM4_ESM.xls-sheet_4-Preferred_name
Genes (1801): KAZN, VPS26A, DRC3, HTR7, HNRNPAB, ATG2A, RHBDL2, MICU3, AK8, CNOT1, UNC80, SLC12A1, NMUR1, HMGCL, DRC9, HYDIN, GPD2, MAN2B1, CNNM2, LEO1, AKT3, CIAO1, NRBP2, CWF19L1, ABCC4, ALDH3B1, NOSIP, RBM17, SUCLA2, MON1A, RGS7, FCSK, ACSS3, SRSF6, STARD13, AP1G1, NKX1-1, SESN1, AK6, LIN9, ADGB, PKNOX1, PRKCB, TPST2, DDI2, NACA, HSD17B14, TRAM1, SRGAP1, ENPEP, ODC1, NIFK, RPSA, ARPC1A, RBKS, SGSM3, MPDZ, ARCN1, IFT52, MAP3K2, PAPSS2, PFDN2, FLOT2, ZC2HC1A, NEK11, WLS, DTX3L, SLC15A1, PSMD14, ATG16L1, ENAH, SPATA20, TBC1D31, NR4A1, PAX6, SRR, ALG3, TRPM8, CSTF1, TJP2, CDKAL1, GSTM1, DHX15, PDE4A, RPL7A, PIP5K1B, MAP3K19, EVI5, PGGT1B, NIPAL1, ANPEP, DEDD, FCER2, RSBN1L, CHRNA7, NUDC, PIGL, NMD3, EHD3, KCTD16, HSD17B4, CFAP161, EIPR1, PIM1, SLC25A11, PPP1R12A, YPEL2, DCPS, SLC35C1, ITPR1, MCM2, RMDN1, ETHE1, STX1A, EPHX1, ZMYND12, VPS28, PPP5C, BBS7, VMP1, UBE2Q2, NFYA, HSD17B10, CNOT9, HTATIP2, VPS36, FGFR4, SIK1, TPI1, RDH13, ARIH2, RNF123, TMX1, PRKCA, MZT1, DPYS, PEBP1, ANKRD60, ARPC4, PRCP, EPB41L2, HCCS, APOD, PPP1R3B, BBOF1, PTPRB, CAMK4, YTHDC1, ACP2, NABP2, TRAF3, NF2, MMADHC, ZNF622, NDUFA12, AGBL2, GOT1, CUL5, ARPC3, SUV39H2, KCNA2, STX7, COPB2, PFKM, WASHC5, SMC4, TDO2, STK38, DCAF13, CAPN1, GSS, NEK5, TBL1XR1, CTSD, PLCG2, ATP6V0A2, PRKACG, NDST3, PRPF6, BRSK2, GNAQ, CDC37, LARS1, PTGES3, WASHC4, KCND1, RNF113A, SLC7A5, CACNA1B, PANK4, KCNQ4, SMARCB1, PCGF6, OMA1, IDH3B, PRKAG2, DZANK1, DHDH, SAMHD1, LIPA, EGFR, TUBE1, ETV1, PGK1, CFAP221, GRHPR, UXS1, SLC25A31, ATP2B1, ACP7, DDRGK1, CACNA1D, KAT8, SKP1, CDC73, PRKAR1A, ELAVL3, ABCC5, COMT, NRBP1, DNAAF11, CCT5, POLB, NPTN, FBXO36, SPAST, PPP1R16B, VPS53, GNB1, GRPEL1, ARHGAP9, ODF2, ASPG, RELCH, SLC5A2, EMC3, ALDH2, DLG2, KCNIP4, DGAT1, OSBP2, DNAJC3, KCNMA1, GRK3, PHETA1, WWOX, AGAP3, REEP2, SMTN, SC5D, VPS35, HCN4, ATAD1, PMM1, BAZ1A, CTNNB1, DOCK9, ATP1B3, LDHB, TXNRD3, ATRX, ISL1, ABHD17A, SLC35B3, LIMS1, SLC41A1, TUBGCP3, ARRB1, MEMO1, DNAH8, ESYT3, C1QL4, PTBP2, PLD3, MAP3K12, PRSS33, GOLPH3L, KPNA5, DNAH5, PPP1R11, FEZ2, NOP58, PIK3C2A, TRRAP, RHCG, TSGA10, DDX3X, ITPR2, MELTF, NPEPPS, EHD1, CROT, PGRMC1, TESK2, TECR, ADIPOR2, TMEM35A, ASH2L, DHX37, DTD1, SCP2, MICAL3, IFT81, EHD4, HOXC8, NPR2, RPL3, OTP, HACD2, FLOT1, TCP1, ALDH7A1, DNAH1, FOXJ3, RCOR2, CFAP90, WDR82, FUBP3, PIM3, PREP, PROX1, CNOT4, LLGL1, TXNL1, KCNH6, CCDC81, AXDND1, MOCS3, SLC27A4, CIMIP2C, DNAJB5, SGK1, ATP1A1, CFAP69, KCNN3, AGMO, TKT, TTLL8, PDE2A, RBPJL, CTNNA1, PPP4R3B, RAB32, DPYSL2, XPR1, SRCAP, DPH1, AKT1, RPS6, DTNA, PARP3, OLA1, NR4A2, ETFDH, HIBADH, TMCO1, ACLY, CDK13, QPCT, PANK1, TENT5A, BBOX1, ATP6V1B2, MAT1A, EIF3K, POU2F2, RFFL, RALY, ANO4, CPT1C, CA2, CAPN14, MAST3, KIF3A, CACNA1C, KCNC4, ARID1B, BRSK1, TMPRSS6, CNTNAP2, RPL14, PAK2, CPT2, NDUFV1, SLC30A2, MAPKAPK2, DAGLA, CORO1C, MRPS11, ARIH1, SLC28A3, CETN3, RFC2, CALU, SUPT16H, CAMKK2, PTPN12, DNAH10, SNRNP40, SPEN, CUL3, CTSF, LITAF, HSP90B1, CLTCL1, CLEC4G, CAPN9, NFYC, DNAJC25, CPE, GNAL, IFT88, TMBIM4, ANKMY1, PRPF18, E2F5, ATP6V0B, SRPK2, CPEB2, DHDDS, TBC1D23, CYP2J2, EEFSEC, TEKT1, TAF12, G6PD, OTUD5, RNF150, ABCA2, VPS33A, NSF, VAC14, AGL, SLC33A1, ISCA1, TGFB1I1, QRICH2, REG1B, GLRX, CTNNAL1, HEXB, DHX34, SKIC2, RPS6KA4, MBNL2, TP53BP2, ALPL, PSMC4, CNOT8, AKR1A1, PYGM, ANO3, ZDHHC8, CAND2, AP3D1, MYLK2, ADD1, ABCG4, COPB1, WRAP73, RHOT1, TMEM87B, SPATA7, SLC24A2, PFKFB2, DNM2, CAPZB, CPSF1, RIOK2, NCR1, MAP2K4, GRWD1, DDX10, PNP, MPC2, TNNI1, CBS, STK33, PSMC5, PFKFB1, SLC4A7, UBA1, CAPZA1, DUT, CFAP99, RPS5, CA6, SPEF1, PPP2R5D, VPS18, ITK, RIMS1, ATP1A2, SLC8A3, GET3, DRC12, VARS1, ARMC9, EPS15, GTPBP4, ACOX3, STXBP5L, PDIA5, MOGAT1, GIPC3, CHAT, CACNA2D3, GRK6, CSNK1G2, KCND2, CAMK2B, ETFB, USP19, MYH6, GPHN, UGT2A1, SLC25A37, KIF11, TMED4, SLC5A6, NEK1, ACSL5, TXNRD1, OXCT1, SND1, LPCAT3, SLC41A2, EYA1, WDR13, CCDC42, WARS1, NLK, OPA1, ZRANB1, VCL, DNAAF19, EZR, PISD, SLC39A4, CELF4, FUT4, HEATR5A, GRK2, RPS6KB2, RAB14, RSBN1, PCF11, PTBP1, GHITM, PPP2CB, ATP13A3, MCM5, POLR2E, DHX16, PARS2, PLA2G15, MIPEP, ARL5B, RRM1, FUT2, AK9, SUPT5H, METAP2, PLCH1, ATP1A3, SEC14L1, SLC24A3, TRAPPC8, CSNK1A1, SCAMP3, LOXHD1, CERT1, MAP1B, STT3A, ARB2A, KLHL8, FOXRED1, POLR2A, CAMK2G, VPS29, QTRT1, SHPK, BTBD1, NELFCD, NADSYN1, CABLES1, MIB1, NIM1K, SPAG9, ATP2A3, MTREX, TUB, RNF14, TMEM144, PPP1CC, CHD3, ICA1, BTRC, KIN, CRMP1, PTPN13, PPP1R37, FAH, NAGA, EML1, CLXN, TRPM2, SLC25A40, CIMAP1A, PARL, CMIP, NPC2, NCKAP1L, CEP164, PCSK1, ZDHHC6, VWA7, TUBB4B, PRKACA, RBBP5, AGBL4, DYRK2, FMN2, LRBA, ABCC1, CFAP126, XPNPEP1, PDE1A, WDR12, CORO1B, ARFGEF1, PDZD11, SUPV3L1, ANXA13, PLPP1, HDAC11, CHMP4B, APEX1, PSMA8, B4GALT3, AGA, DDX55, SLC30A10, IDH3A, SLC25A46, FER1L6, SVOP, MLEC, EVI5L, SLC7A3, PYGB, FRMPD3, HSPA9, TRPC4, MAEA, ATG101, FMNL1, RALGAPB, FUCA1, CHAC2, TPH2, CYB5D1, NDUFV2, LRRC71, OSBPL1A, SSH1, FGL1, SLC7A6, CAPN3, CEP131, HSP90AA1, TOGARAM1, SSBP2, VPS8, CD81, NUMB, GNB4, EEPD1, ORMDL3, ATP5F1B, G3BP2, PKM, CHORDC1, PTPRN2, DNAJB13, MDH2, RYR2, ARHGAP39, CDS2, PPP2R3A, SLC30A3, PPP3CA, GNAS, ARHGAP6, ACAT2, DPH5, TBP, ATP11A, ITPKA, TULP4, THOC3, HOMER3, CYP2D6, TBC1D30, RARA, KCNA7, SPTLC1, MARCHF6, LRRC51, DCUN1D1, PGRMC2, VPS11, MDGA2, UBB, DYNC1LI1, HMGB1, AP1S2, NEDD4, UBE2Z, ATP7B, SYT2, PIAS1, UBA3, FIS1, RYR1, ACADS, SLC39A11, SCAI, MYOG, TOP2B, IFT172, DDB1, GLDC, CYP4F11, FH, CHMP6, KIF27, TTLL4, GTF2B, RAB27A, GBF1, MAT2A, KLHL4, ERBIN, HUNK, TM9SF4, MAP3K11, AARS1, RNF121, SPTBN1, SLC17A5, RNF4, MCAT, ENY2, TMEM87A, ATP6V1E2, KANK2, IST1, RALGPS1, PTPRO, MEX3C, PLSCR1, PGAP1, SLC8A2, ISL2, TM9SF1, ETNK2, BCHE, ATP2B2, ABCF2, RNF13, RFT1, KYAT3, CAPN8, KIF1C, MYO6, CLPP, PSMD3, ATP12A, ADI1, LRGUK, NUDT11, ESRP1, UBR5, ZDHHC3, SLC6A9, LVRN, ABCA1, BICD1, TSPO, ABCC2, PITPNM2, GYS2, STOM, FRG1, DERL2, DOT1L, CHRAC1, CELA1, CETN1, FZD10, RNF213, CFAP95, SH3GL1, XPO7, DNAH7, PRELID3B, RNASEK, ELP3, GPN1, LAMA2, SLC26A2, RAB10, JPH3, ACAD8, PHYKPL, UBXN1, RSPH4A, PHKB, RPL34, XPO1, CIMIP1, PRP4K, SCAMP1, FARP1, CLYBL, RAP1A, ACAT1, UNC13C, SLC25A28, NF1, RTN3, NR1D2, RPL32, ZMAT2, GLS, RDX, UNC5C, MAP2K3, ATP10B, SLC4A8, GCNT2, PRLHR, ANO7, PUF60, ARMH1, KIF2A, FZD8, SIPA1L3, NPL, PTPN2, PRDX1, AMY2A, HSD17B12, KDM3B, GLUD1, POLR1D, SDCBP, GSTZ1, LLGL2, DHRS2, AVP, ACADVL, EXOC6B, TENT5D, PRPF19, SLC25A51, DNM3, MSH6, IMMP2L, PDE5A, BEST1, EEF1B2, EFHC2, SLC1A1, CTDSP1, MOB1B, FAIM, ZFAND6, MAP3K15, DRG1, WNT4, SFXN1, NPR1, ANP32A, BBS2, EIF3E, CLUH, SYNE2, TRAP1, NTN1, RBM38, HSPA5, RBPMS2, PHAF1, DIP2C, AP3M2, PDE7A, MAPK14, TMEM86A, TBX10, PRKCG, ATP8B2, SUN2, ERP44, MAK, NFS1, RAB6B, DYNC1LI2, LRRC9, FZD7, CHEK2, CTSL, SLC38A12, CTH, DNM1, MRPL24, DRD4, DGKI, TSPAN13, EFR3B, HYOU1, SLC26A6, EIF2S3, AHCYL1, PPP2R5C, WDR35, DCHS1, PELO, JPH2, RAC1, ZMYND10, MADD, PDE9A, DEF8, PRKAA1, KCND3, CTPS2, PQBP1, PUDP, SORT1, SLC5A7, CNFN, TRA2B, POMP, SNRPA, NNT, SNF8, STRIP2, USP2, MFSD1, SMARCD2, ACADM, PCLO, KSR2, COQ4, CDKN2B, PRKAR2B, PRODH, FAM20A, PNPLA8, DRC5, SNAP29, PSMC1, NAXE, LIPF, PARP1, SPAG16, SMNDC1, LYPLA2, DNAH3, ABCA4, POLRMT, AGPAT5, NEK4, CHRNB4, YME1L1, PPTC7, PPIF, PCMTD1, CTR9, ATP13A2, LAMB1, CFAP65, NUBP1, ENTPD5, DYNC1I2, MAPK3, TOP2A, CDK6, FRK, CDS1, STIP1, ABCE1, ATP7A, IFT122, SOS1, YJU2, TMED7, MINDY2, EIF5, MCCC2, MMD, DNAAF5, ERO1B, NKAP, WDR26, NDUFS1, NARS1, RALGDS, SLK, PHB2, SCML4, CFAP144, ENKD1, MARK3, PRKACB, DNAI2, CPSF6, CASP7, SH3BP5L, WDFY1, NEURL1B, CES5A, PKD2, GMDS, CACNA1S, UNC13A, ARFGAP1, NPHP4, PGGHG, YRDC, MCTS1, MYH7, CFAP45, CRKL, RSPH3, NUCB2, FBXL20, PTPRJ, PGP, KAT7, DYNC2LI1, CDIPT, DNAH11, BMP6, PDCD6IP, LRRC1, PRKD1, DNAH2, EDF1, CAND1, SSR2, PPP1R2, SLC2A7, LMAN1, MNS1, SYT7, SLC30A7, GALNT10, HAL, FES, HIP1, BPNT1, KIF21B, SLC13A5, DNAAF1, FZD4, HSPA1L, FTCD, RPL35A, MAPK9, EDEM2, FHAD1, CAMK2D, FER, ADSL, UFD1, GAPVD1, ACTB, WDR11, SLC4A10, SLC7A2, ABCG1, GRK5, RHAG, PTPRD, CHN1, DRD1, UGT1A1, PBX1, NUDT6, SPTBN2, ANKRD13A, HPGDS, EPN2, CHMP1B, LMLN, CFAP57, OCRL, PSME4, CPPED1, MAP4K3, TRIB1, DGKZ, PRKCH, CPLX1, CCDC169, FLNA, CFAP299, TARS1, SRY, UGT1A8, ACO2, RAB43, HS3ST6, MAPK15, HNRNPK, SCMH1, ARID3A, KATNAL2, RPN1, WASL, DHX9, SHKBP1, QDPR, TAF5, PDE7B, GNL3, WDR1, SGK2, USP12, CPT1A, RUSF1, RHOA, PSMA4, SPTBN4, SDHA, ARHGAP17, ALDH1A2, RFC3, UBE2B, PHKA1, GRM6, TMEM165, KARS1, ATP2A1, MMGT1, TFDP1, PABPC4, TRIB2, TCERG1, FUCA2, MMUT, IGF1R, IP6K1, C9orf78, U2SURP, MYO7A, CYP2B6, MSI2, CFAP61, SLC1A2, RPL19, ATP1B4, RAB35, GALNT7, CDC50A, SMAD4, CAPZA2, PDE11A, CLPTM1, CTBP1, UBA2, ALDH4A1, NDUFS7, STOML2, PPM1B, DDX18, LMBR1, KCNA5, RPN2, NT5C2, HADH, ATP8A1, ECHS1, ERLIN1, RFC1, TSPAN18, PDE4C, MCM6, NUDT9, ARHGDIA, NUCB1, TNS1, ACTR10, KATNB1, AFG3L2, SURF4, SLC25A23, CHDH, TCF3, APH1A, FKBP4, PSMD2, NOP16, EML6, PLS1, CALML3, TRPM7, TPCN1, BRK1, MKNK2, TTC1, DEK, DNAI4, SMARCC2, HNF4A, PPIL6, SCCPDH, FRY, TM9SF2, COMMD4, COASY, SMURF2, CELF3, THOC7, CACNA1H, SORD, RAB9B, MTPN, ACHE, SYAP1, TEAD4, DNAJB4, THOP1, PITPNB, KCNB1, ATP10A, CNDP1, SLC6A3, NDRG3, TEKT4, TUBG2, PCSK2, USP14, CA13, COQ7, FAM81B, ABCC3, MCCC1, UGCG, FABP5, GPI, ARL13B, INTS11, KCNIP3, DENND4A, ATP6V0D1, TENT5B, SLC30A1, ATP5MC2, ANKRD22, MCOLN1, SLCO3A1, DARS2, ZNRD2, IDE, STK11, AP1B1, SLC2A9, HDAC3, FCHO2, PPP2R3B, TTC21B, SLC30A9, RNF167, DPYD, PBX3, ODAD3, PARD6B, DNAL1, ABCD3, ATP13A4, RDH10, PAX2, ACSF2, ADGRL3, ZNFX1, MAP3K1, GATA4, GOT2, MOCS1, DNAH12, MCM4, TBCA, DRD2, FKBP14, IRF1, STRN4, SMARCAL1, PGM3, ATP1B1, CCDC180, HTR1A, PNPLA3, RPS6KA2, ATAD3A, UFC1, ALDH8A1, TMEM115, FHOD1, CALR, SLC44A2, EIF4A3, EIF2S2, A2M, PKN1, EIF3G, DCLRE1A, ALG9, VPS13B, ODAD2, CLIC6, KCNH2, RSPH6A, TUBA3E, RPL27A, TRIM23, CHMP1A, PPP2R5B, TRPA1, CFAP157, CACNB2, SEC24D, RGS6, PRKG1, RPS6KB1, MAST4, DYRK4, AHCY, FAM20C, ARSB, MICU1, GOSR1, CFAP20, ACMSD, YTHDF2, PPFIA3, PALS1, CDK4, ABL1, DDX5, ACSL1, TMPRSS15, SLC2A3, PRKAR1B, PIK3R4, DYNC1H1, CSK, CDO1, PRKX, AGXT2, ANK3, CDK8, CTSB, USP9X, LDHAL6B, RANBP10, IBA57, PLB1, PCSK5, COPA, SMAD1, SLC34A2, TEKT2, SPAG6, SPSB4, CYB5A, SNAP25, PLCB4, FKBP5, CDC34, COPG1, ADAM17, CPSF7, STARD10, NT5DC4, RPS4X, MGAM, SCO1, ATP6V0A1, MCTP1, ARID4B, SSR3, SLC4A4, GANC, DDAH1, MACO1, SLC20A1, VAMP2, UQCRB, PRMT8, SDF2, DDX47, TYRP1, EFHD1, MFSD11, EEF2, TRMT1, CSNK2A1, TTLL6, G2E3, ESR1, ACTR3, PATJ, GCK, KPNB1, SERINC2, SHMT1, HIP1R, MCM3, SYF2, CFAP184, CHRNB2, DIP2B, SLC7A1, TAF1, GMFG, KLC4, SRI, MFSD2A, SNIP1, HEXA, SLC30A8, MOB4, ACSBG2, DNTTIP2, ENTPD4, RP1, RPGR, CFAP73, NAP1L4, HSPA4, SLC6A14, MYO3A, PLOD2, FMNL2, YIPF6, ABAT, CACNA1A, MMD2, CYP4F22, FEN1, SLCO4A1, PRPSAP1, MGAT1, PICALM, NEURL2, CORO2A, UCKL1, GTPBP1, BMP1, PSD2, HDAC2, KLHL41, ZFYVE28, DDX19A, DR1, ARRB2, SLC6A7, ATP8A2, MFN2, EIF5B, PLCD3, HUWE1, STAG1, PLCD1, PIKFYVE, RAB5A, A1CF, DHTKD1, RNF11, CCNL1, MEIS2, COG7, LYN, CHKA, KLC1, MAN2A1, USP24, CLTC, PEPD, CNNM4, CRNKL1, WNT5B, TMEM18, PDK1, PFAS, PIP5K1C, MSRB3, RPS24, HDAC7, ADD2, PSMC3, PDE4D, RRAGB, WDR36, FRMD5, CCDC39, UNC50, EFHC1, ATP2B4, PSMD12, FARSA, BRWD3, ZDHHC7, DBH, SET, AMPD2, NPC1, SLC35E1, PA2G4, HSP90AB1, TBK1, DNAH17, SAP30L, NSUN6, OSGEP, SQOR, SLC5A8, PPFIA1, AASS, BAZ2B, PRKCE, TM9SF3, XAB2, SIRT3, RAB8B, SERPINB1, BORCS5, OSBP, JUP, BHMT, PRPS2, NEUROD1, AMPD3, PAH, ZDHHC1, CTPS1, RGS20, ALPI, KIF17, DNAH9, TRMT5, MAP3K6, ABHD17B, BCAT1, MOGAT2, TTLL5, RANGAP1, ABHD12B, CUL2, VPS26C, CALB1, SLC8A1, MED7, DLAT, IFT56, CEP290, SUCLG1, DLST, DNAI1, LRRC23, CYFIP2, B9D1, MTSS1, SPECC1, FRYL, EFCAB5, DIMT1, FOXO3, DNASE1, MORC2, CYTH1, NFIX, RDH14, KCNN2, TEAD1, PCK1, PPP6C, PRKCI, DCUN1D2, CDK18, DGKB, STYXL1, WDR45B, PDP2, TMEM184B, RAB3B, DDX23, PCCB, ATP13A1, TMOD1, ATP11B, SPTLC2, GNA14, GARNL3, SEL1L, SEC63, TUBA1B, NOB1, RPLP0, ATP5PF, GYG1, KCNH7, CAD, PLEKHM3, OVOL2, ZDHHC14, STRN, SARDH, RALGAPA2, PKHD1L1, CCDC25, KDM5C, SNW1, ATP6V1D, MRPS22, TMEM222, NKX3-1, IMPDH2, SLC71A2, DRGX, NOVA1, RPL10A, USP20, BEST3, SLC17A6, DEGS1, TRIO, XRN2, PAK3, FLNB, ARFGEF2, UNC13B, UNKL, PLCB1, SIDT2, STT3B, SBDS, MORN3, DDX49, PUS1, PDE1C, SMPD1, LDB1, MGAT4B, PMPCB, OXSM, LIMS2, PKLR, ACBD3, KDM5A, SPAG8, WWP1, PPP2R3C, FZD9, DAZAP1, RBM42, NUDT18, GNPDA1, SYN3, SYVN1, ACTG1, CYRIB, CRYAB, CYFIP1, GRAMD1B, OTOF, QKI, TTLL13, EPS8, ABHD12, IFT57, LDB2, ATP9B, CDK16, PNPLA2, STK24, GAPDH, STUB1, BRF1, GPS1, DRC11, IDH3G, ERBB2, TMEM135, FOLH1, SLC4A3, CDK5R1, PRXL2C, MRPL13, PDPR, NIP7, CCNQ, DNAJC13, FHL2, COPS4, RAB1A, CHCHD10, FYN, DCP2, TXNDC17, PLSCR3, AP2M1, MAPK10, PLK1, SDAD1, HSPA4L, CPQ, CYC1, SHANK2, GUSB, TMEM33, MVP, MRAS, NALCN, HID1, C1GALT1, GALC, IDH2, CFAP206, ACSBG1, DDX56, GPX4, PTDSS2, NEK7, SLC7A4, EPB41L3, CRYZ, AP3S2, UBE2W, CAMKMT, CEP41, FNBP1, LIPN, ARHGAP21, GRB2, SUFU, NCBP1, SIX2, ATP9A, DDX51, RASGRP1, PCSK4, CAPN11, SFRP5, CFAP107, SLC39A9, DAW1, SRPRA, EIF3L, RARS1, TPK1, BTBD17, PPP1CA, FURIN, EEF1A1, SRP54, PTEN, GRK4, TUSC3, HERC4, NBEA, ARL15, BTG4, TRPC1, RNF20, EPB41L1, DST, ODAD4, KCNIP1, GMPS, ANO6, KIF16B, DNAH6, CD109, PDCL, SPMIP5, SLC24A4, LIN54, SMG1, NIPAL2, PLS3, WDFY3, ERMP1, ACACA, USP42, GCLC, MYH10

Column: 41598_2024_80881_MOESM4_ESM.xls-sheet_5-Preferred_name
Genes (815): PPP2R5D, CFAP61, SLC5A9, ACTR6, SLC25A12, CYP4X1, DDAH1, MFSD11, TAF11, RSPH3, TRIT1, NEK11, HDAC1, EEF1A1, RABAC1, SARS2, KYNU, TOP2A, TDO2, SYT2, RDH14, KPNB1, RUVBL1, VPS53, SMU1, FAF2, MRPS28, RPL18A, UFL1, ITPR1, RCL1, CAPN1, CYP2B6, GALT, GLUD1, CYP2U1, ATP6V0A4, LDHB, SCAI, CDK17, YIPF6, DNAH10, DHDH, PDPK1, ABCF2, NPR2, DNAJC13, UGDH, GPI, NDUFAB1, CYP4F11, CFAP100, MAP2K3, KLK13, AGXT2, ACVR1C, NUDT9, CTRB1, TYW1, DDRGK1, PCCA, ACTB, TMEM33, GM2A, IFT46, ARIH2, HIRA, GRK4, ACO2, USP7, GTF2B, FOLH1, UGP2, ILF2, TSPAN8, PIK3C2A, ITSN2, CASK, CNFN, TYMS, PACS1, INPP5D, DTNA, ATP6V0A1, ATP11B, CYP2D6, KCNMA1, PLCB4, FLII, ZER1, ATP5F1A, PFKFB1, TBC1D23, PSMA7, KDSR, USP12, RPS3A, MARCHF6, EEF1A2, SNAP25, YIPF5, NKX6-1, PHTF1, TTLL13, HSPA4L, TTLL10, ASCC3, PANK2, CCT3, TAF6, MAP3K1, CAND2, EDEM3, DCTN1, DDX10, MCM4, PDE4D, NAA20, NSUN2, PRRX2, RPS3, GPHRA, EPC1, DYNC1I1, PRPF18, MAN2B1, FAM20C, GMPR2, PTBP1, FCER2, LRRC9, TLE2, SNTA1, GORASP1, CDK9, HIBADH, AK6, CSNK1E, NTN1, DHCR7, SMTN, AFG3L2, ANKRD13D, PABPC4, BRAF, SLC38A11, HPGDS, NOCT, ZDHHC14, LIPA, EIF4A3, EFCAB5, ABCD3, ATP5F1C, RPS16, SLC2A4, SKIC8, GNPNAT1, MTMR14, DRAM1, AHCYL1, HERC2, FRY, MADD, SYP, NPL, DDX51, DAZAP1, CHD5, BEST1, TWF1, FLNB, SLC17A6, LARS1, TLK2, EPB41L3, ECHDC3, SF3A2, ENKUR, PSMA4, TRIM37, CSNK1G2, NAPA, MOGAT2, AARS1, MARK3, DNAJC17, HSPA5, ACAD10, RFX3, EIF3L, SLC30A7, SIN3A, B3GALT1, MGAT2, CALB1, COPA, RPS7, MCCC2, CCNT2, RFWD3, CIMAP1A, CPT1B, GRM3, CCDC40, BTG4, GYG1, PSMD1, TSPO, MIB1, CDK12, STK38, PEDS1, PI4K2B, DCHS2, MDH1, RAB11A, SIX3, ERO1B, DUSP14, PRKCB, TCERG1, ARHGDIA, ATP13A3, DIP2A, ZDHHC1, SKIC2, NARS1, CAMK2G, PGK1, SMC1B, SMARCD1, EIF4G3, DHX35, FZD8, HCCS, TFAP2A, STK39, TBC1D31, PIK3CA, PABPC1, BEST3, FBL, DCX, SLC7A6, PRKAR1A, NEDD4L, ZC2HC1A, SLC16A12, WDFY2, UNC13B, TMOD1, CPT2, RPL7, ACADM, CCNA2, GRB2, PDK4, DDB1, EEF2, TMEM87A, ABCA5, CD209, SLC25A31, QDPR, TOP2B, EMC7, CARM1, TMEM216, ANXA8, DDX49, PKN2, PNPT1, MCM7, CFAP54, OGDH, ATP6V0C, ECE2, SPTBN4, TCP11L1, ARHGAP8, CYP2J2, SLC2A1, TRMT61A, RXRA, MTOR, VAC14, WIPI2, ARPC2, ACTA1, ASF1B, ACTG1, CRYL1, SH3BP5L, VPS33A, SLC26A6, KARS1, DGKB, NECAP1, AKT2, PBX2, SLC25A37, ABCG4, PARP14, MAEA, MFSD1, PNKP, MAF1, REXO5, PPP2R5B, TUBA1B, DERA, CTH, ABCA8, UGT2B4, ALDH4A1, EHD4, FZD9, COPS5, KCTD1, DUSP18, AP1M1, POP7, ABHD13, DUSP9, AMY2A, GSTK1, IDH3A, HMGCL, CIMAP3, SLC1A3, CHDH, MAPK15, GNB4, MOCS1, RAB14, RERE, GGT1, UGCG, ERCC4, NSF, PTPN2, MRPS22, HDAC11, APRT, TBC1D13, ATL2, LDB1, RPS6KA2, OMA1, CASP7, AGA, KIFAP3, DRC11, NDUFA9, SRR, MRPS34, REXO1, GET4, ENPP4, PARK7, BCHE, DNM1L, MMAA, PBX3, SLC1A2, DNAJC2, GRK3, HNF4A, GRTP1, ARMH1, B4GALT3, CCNB2, SCCPDH, AP2A2, FAM135B, PRMT1, WTIP, ALDH8A1, LRRC47, SUMF1, SLC39A6, FMO5, SPAG16, RYR2, GALNT10, SHPK, ARRB1, ACSF2, CES5A, NPEPPS, RHAG, ABHD17B, DNAH12, CS, IFT88, CYFIP2, POLR2A, TRABD, TUBB2B, PRPS2, EFTUD2, MYO7A, M6PR, ATP11C, IVD, IDH3G, WASHC4, ARID4B, PIK3R3, SDHA, RCN2, DNAJC5G, CASP3, MRPL32, NDRG3, FYN, TUBA3E, ADSL, SLC5A7, MINDY2, TSPAN18, POLR2C, TMEM222, PHKB, VTI1A, HDAC10, NUDT6, ZNF207, FAM20A, DNAH17, CPEB2, COQ8A, MEMO1, WDR12, WNT7B, USP34, DHX33, WNT5B, PRPF3, ATP2B1, TMCO1, CNTRL, SARDH, PELO, CIMIP1, PRKACA, ZFP36L2, MBNL2, STOM, MUSK, MORN5, SAMHD1, RILPL1, ALYREF, TMPRSS6, CNDP1, JPH3, ALDH6A1, HADHB, STX10, UBE2H, MAPK14, CYP2C9, RPL4, TBCB, AK9, HYDIN, MCTP1, NT5C2, SLC71A1, AGPAT5, CYFIP1, NCKAP1L, NAA16, TAT, ZC3H14, VPS36, CYB5R3, SIX6, PDHB, PAK5, ING1, VPS26B, BKGD, DDX6, MPI, LANCL3, ALDH3B1, DENND5B, NDUFA8, SNAP23, THOC3, AP3M2, TTLL4, CNDP2, SESN1, ALPL, FNTB, NDUFAF5, SLC26A2, CELF3, POLG, PRPF40A, ITPKA, TCF4, WRAP73, GBF1, LIN52, DIRAS1, DHX40, XRN1, CREBBP, SNRK, DYNC1H1, CCDC42, TECR, RPL15, CACNA1D, PYGB, TLE4, ATP9A, CLK2, MIGA2, NCK2, SOAT1, USP2, UGT1A1, ACLY, NFU1, ALPI, UBC, FAM184A, TUBE1, REG1B, FHL2, TEKT2, AGBL5, RAP2C, ACSF3, NIM1K, SLC25A25, SLC35B1, SPOPL, ACY1, TRA2B, KIF16B, RALGAPB, CLTC, ELP3, CNOT6L, FAH, AK1, PPTC7, SYN3, PDE9A, ZSWIM8, SYN2, DDC, LDB3, ATAD3A, USP15, MTHFD1, CHRNA7, RPS19, ATP1A1, PNP, PDE2A, SLC6A9, HSPD1, IRAK1BP1, GALNT2, CDK5RAP1, RNF157, CUL5, USP13, COMMD4, APPBP2, MAN1B1, SF3A1, TXNRD1, PAPSS2, RGS7, QPRT, PRPSAP1, UBR4, DVL3, METTL1, RPL27A, PCSK2, AKR1A1, PTK2, KDM1A, RAC2, PCK1, NEK1, TTC1, PPFIA1, LBR, PRDM14, SLC12A6, UBE2E1, CAV1, DNAH7, GALNT1, PLK4, STOX1, CEP41, PSMD2, DIS3, TBXAS1, DBH, ULK4, ATP2B3, MYH1, KATNAL1, OXSM, CDK1, MNS1, DERL2, CFAP91, NOB1, BRCC3, DPH6, TIPRL, DBT, AGBL2, ATP5F1B, DUSP22, LMF2, DNAH5, TRAM1, GSTM3, CROT, SLC7A1, PSMC6, CDKN2B, RPL29, AGO2, UTP11, CAD, EPB41L2, ABCC2, CRMP1, DDX23, PLS3, RRM2B, SI, EFNB2, ENTPD5, PKNOX2, DPYS, PRKCH, SETD1B, PPIB, MAST2, UBA52, SLC13A5, UGT2A1, HACL2, AMACR, DYRK2, FMN1, MTHFS, LMLN, C1QL4, TBC1D10B, CWF19L1, ATP6V1G1, DR1, CAMKK2, AASS, GSTM1, TUBA1A, DNM2, PRMT3, ATP8A1, GSTZ1, TM9SF1, GPAT4, MPPE1, AMDHD2, GOSR1, STXBP5, PMPCB, ZDHHC6, PPP1R16B, SLC15A1, PTGES2, RIMS1, CHERP, CCNB1, SLC5A1, THAP4, SMARCB1, FLOT1, GSS, TUBB, KLHL17, STT3A, KYAT3, GMPPA, HSPA9, RFX1, AGBL4, CYP4F22, CPT1C, RAB32, COG3, SLC27A4, ONECUT2, KIF5A, DNAH3, ACACA, C1GALT1, KIF2A, EIF4A2, GATD3, RPL11, PPP2R5C, CRYZ, ERAP1, CFAP418, SPTLC1, CDC50A, MICU1, NDST4, PLD4, TP53I11, PLA2G15, SF3B3, PRKACB, KCNN2, SORT1, EIF3M, ETHE1, ZNF598, CFAP43, SLC8A1, HNRNPH1, RPL17, FES, RDX, PRMT8, ANXA13, AQP4, SCYL1, SPTBN1, COG4, PPP1R37, BTAF1, LMX1A, NEK7, SCD5, AURKA, GLIPR2, DOCK11, DHX16, AMDHD1, UBE2E2, ATP6V1H, PLCD1, CMIP, WDR48, SLC25A15, HNRNPK, DCPS, ATP10D, FUT7, DBR1, PORCN, MCM2, RNF11, RNASEH2C, CYP4F12, ARAP3, PSMD3, SEPTIN11, CFAP144, AMPD3, PALS1, RHOA, CAP1, PAICS, RPS6KB2, AFDN, IFT74, FAAH2, CDK20, TENT5A, PRKG1, GCA, TCP1, ATP6V1B2, EARS2, TTLL7, MOGS, STYXL1, MDH2, GLS, TMTC1, TARS1, AP1M2, PRIM2, CDC40, PAPOLG, RGS1, PANK1, UTP6, MRPL38, TBX2, BAZ1A, TUBA3D, ERMP1, RPS13
